Gene lists read by software from the paper's tables and supplementary files (Rummagene). Names were converted to human gene symbols, whatever the organism studied; row order is not kept.

Genes (5): CD19, NCAM1, PTPRC, CXCL16, CD14
Column: 41598_2021_84004_MOESM1_ESM.docx-0-Antibody
Caption: Whole blood samples from both groups were collected in EDTA-containing tubes. The presence of CXCL**1**  Supplementary Table

Paper: PMC7907058
